Source: Rummagene, which extracts columns of genes from supplementary tables. Genes are given as human symbols even where the study used another organism, and not in the table's order.

Genes (5): AXL, GFM2, KIF26A, PCDHB7, TTN
Column: ddu038.nxml--Genes_with_inherited_autosomal_mutations_recessive_homozygous
Caption: of their predicted functional consequence. We validated 34 as being truly de novo (Table **1**)  Candidate genes identified in 27 fetuses with structural abnormalities—AXLADAD2; PCNTKIF26APCDHB7GFM2TTN

Paper: PMC4030780
